Gene lists read by software from the paper's tables and supplementary files (Rummagene). Names were converted to human gene symbols, whatever the organism studied; row order is not kept.

Genes (878): DDX60, PSORS1C1, PKP1, CACNA1B, HOXD11, POU6F2, IFIT2, MFHAS1, MMP3, TEAD2, ERVMER34-1, TNFAIP3, NUSAP1, GBP1, NMB, RCN3, COL24A1, USP18, LAMB3, COCH, NUDCD1, HOXD10, STON2, POTEF, NTS, FANCB, POGLUT2, TNC, CKAP2L, CDA, BOLA2B, OLFM2, RAB3B, ZNF367, MGME1, MCM6, FAP, CD274, B4GALNT1, CDH11, SACK1B, CENPH, APOE, AUNIP, LRRC15, SDK2, RGPD2, CYP26A1, FNDC1, ULBP2, LTBP1, FEZ1, CLDN1, H1-1, NRCAM, CERCAM, NKD2, CLCN2, SKA3, HK2, COL27A1, ADGRL3, COL8A1, COPZ2, CENPO, SPOCD1, TRPV3, KRT6C, ODC1, RMI2, IGF2BP2, ADM, CSPG4, LCE3D, BRCA1, CTHRC1, CCNF, NOCT, IL1A, FBXO45, PLAUR, SHISA2, ACOT7, MSANTD3, UCHL1, HORMAD1, FBN2, CDK1, PAX6, PDPN, TROAP, DSC3, TAP1, H2AX, LAMA1, CENPW, DEPDC1, LDHA, COL6A1, IFI6, MCM7, NUF2, SPRY4, OCIAD2, AFAP1L2, RECQL4, ADAMDEC1, ZNF639, MCM3, KRT10, STRIP2, LAPTM4B, RRM2, PPIF, GSDME, COL4A6, AGRN, RIMS2, COL4A2, ADAMTS20, ITGA11, CDK6, ADAMTS7, KIF15, HPRT1, PGBD5, GRIN2D, SGK1, CENPN, ASF1B, CDCA2, IRX4, ALOXE3, PPFIA1, CLMB, TRIP13, PTH2R, WDR62, PLK4, FAT1, H3C13, KIF4A, COL4A5, HJURP, MAPK12, FADD, SLCO1A2, COL7A1, DTL, FJX1, DEFB103A, DHRS2, CDH3, THSD1, ENO2, HHLA1, SNAI2, UBE2T, MAGED4B, SLC35G1, PPP1R14C, PTHLH, MCM10, TNFRSF6B, IFI30, CD80, SPRR2E, VAV2, CPA4, PPFIA4, SLC11A1, PPP4R4, CALB1, CPXM1, KRT1, ACP7, IL36RN, INHBA, NCAPG, MAGEA3, ESCO2, FPR3, HSPD1, IL36G, H2AC25, ANKRD13B, SPINK6, S100A2, CYP26B1, CDR2L, H2BC11, PI3, GPR153, RAD54L, POTEE, ADAM23, MKI67, SLC47A2, FANCI, SDR9C7, FPR2, MAD2L1, PROCR, WDR53, COL3A1, NRIP3, KIF2C, TCHH, SLC6A15, DCUN1D5, PLA2G4E, ASPRV1, PRAME, MMP19, MTCL1, SNRPB, HOMER3, RAG1, ALOX12B, DSG1, CDH24, KYNU, MEST, HIF1A, GMNN, CLEC5A, PFDN2, CHODL, PPP1R14B, SPRR1B, PKM, COL1A1, CXCL5, TENM2, RAB38, SCNN1D, EVA1A, DSC1, CKAP2, LRP12, ID1, APOC1, TUBA1C, ITGA6, KLK5, DKK1, GINS2, UBE2S, TLR2, CCN4, H2AC7, NDRG4, CYP27C1, TOP1MT, B4GALNT4, LRFN4, PCYT1A, P4HA2, ASPN, SLC9A2, GOLGA7B, PLA2G3, KRT75, LYPD5, CDC6, SLC4A3, MAP7D2, SCN8A, CHTF18, HOXB7, PIMREG, OASL, IGSF3, ADAMTS14, CARD10, GPR176, SPRR2B, ADAM12, ADA, EXO1, PIGX, HAS2, CDC25B, CXCL1, LARGE2, H2AC11, GINS1, KLK6, KREMEN2, OAS2, SLC39A4, DHCR7, TK1, MMP10, MSC, PKMYT1, MSN, RFC4, SESN3, CDHR1, DYNC1I1, CDCA4, ATP13A3, MAP3K21, ADISSP, KIF11, H3C14, LAMA3, HSPA2, BMP2, AKR1C3, C18orf54, DCBLD1, ACVR1C, SMC4, CENPE, MMP9, PRR9, SGIP1, PLEKHG4, SMTN, SPARC, GJC1, CDH8, GPR15LG, H2BC26, SEC61G, GJA1, NELL2, SOX4, APBA2, COL5A3, H4C11, HOXA9, HCAR3, H3C12, DBF4, COL1A2, TBX18, CXCL8, LUM, GGH, CDH13, PRODH, HS6ST2, SLC44A5, KNL1, DEPDC1B, POLQ, AMIGO2, KRT17, GLA, PXDN, TIGAR, CEP55, TTYH3, TMC7, CSMD2, BTG3, ITGB6, MMP7, BIRC5, HAP1, ACAN, PANX1, CAV2, ENAH, STARD4, KLK14, H2BC5, EPHB2, FABP4, CHEK1, SPP1, STX1A, MICAL2, FRAS1, CAV1, SOCS1, RACGAP1, EPSTI1, STC2, CASP14, PLCXD2, SPAG5, CDC20, NEMP1, ETV4, GNLY, PCDH17, P4HA3, SLC44A1, TDRD5, ALPK2, TMSB10, PTK7, SFRP4, PGF, TRPA1, CTSV, COL5A1, PLOD3, WNT7B, CCNB1, DKC1, ECE2, FCGR3A, CENPF, PI15, TGFBI, PSMD2, GOLIM4, IGSF9, FZD6, ITGA5, CELSR3, TIMELESS, CBX2, BLM, ACP5, TMEM132A, TTK, CCDC150, STAT1, COL4A1, TYMS, ACTL6A, KIF20B, PGLYRP4, WDHD1, MET, LRP8, COXFA4L2, LOX, GREM1, ZWILCH, CHI3L1, SLC6A11, TNFRSF12A, KCNMB2, COL11A1, SLC7A8, TACC3, HAS3, WFDC5, COL22A1, RGS20, OAS3, BUB1, AURKA, CDC25A, PLOD1, PLEK2, RAD51AP1, KNSTRN, KLK9, SMS, MCM4, KRT6B, DDIAS, FCGR3B, CCNE1, ENPEP, FOXM1, IGSF1, GJB6, HMGA2, FGF11, YEATS2, B4GALNT3, CDC45, SERPINB7, BNIP3, CKS2, CCL20, SCN9A, ZNF469, KRT14, BOLA2, LYPD6, BST2, CHGB, H2AC21, GDPD2, FSTL3, PSAT1, CDK2, SLCO1B3, POSTN, EFNB1, PFN2, COL16A1, NCAPG2, FGFBP2, PCLAF, SLC16A1, DLGAP5, LGALS7B, LAMP3, SEZ6L2, AJAP1, IGF2BP3, KIF23, AMTN, CGAS, TMTC3, OSM, RADX, RIPK2, IQGAP3, SULF1, MCM8, CXCL10, S100A7A, CDSN, SYT12, GPRIN1, AKR1C2, WDR72, CORO1C, CLEC7A, CYP4F11, PRC1, H2AZ1, CCNB2, PCDH19, CD109, CDCA5, MTHFD1L, COL5A2, KRTDAP, CST1, FN1, TDRD1, MSR1, TRIB3, COL6A3, SLC6A8, PLXNA1, HMMR, CKS1B, SLC7A11, POTEI, DSG2, MYBL2, LGR5, PLA2G4F, ULBP1, PDLIM7, EIF5A2, PCSK9, CDT1, NTRK2, PTGFRN, SUGCT, BRCA2, LAMC2, CTSL, UBE2C, SPRR2D, KIF14, SLC39A6, ABCC1, SLC39A14, CXCL14, IL12RB2, KLHDC7B, CDK4, ALG3, HSPA6, MELK, TM4SF19, KIF20A, BID, SERPINB4, C12orf75, TUBB3, BNC1, NDC80, HASPIN, COL10A1, PLAU, CNTNAP2, GPNMB, GTSE1, FEN1, STIP1, KIF26B, KRT6A, IFI44, RGS4, IGFBP3, MT2A, NPNT, CXCL6, C6orf141, ZWINT, DLX5, SHCBP1, MYO3B, CREG2, APOL1, COL17A1, CCT5, RANBP1, IFI27, MEX3A, FKBP10, IFIT1, NETO2, FANCA, TNFRSF18, AURKB, KIFC1, SPHK1, JAG2, APOBEC3B, MAGED4, XXYLT1, GINS4, AKR1C1, DNAH17, SPC25, CYP19A1, RASGEF1A, P3H2, VCAN, HMGB3, TDO2, SERPINE1, CD177, TNFAIP6, CENPA, TFRC, TYMP, NOP56, KIAA1549L, MAGEA4, ITGAV, CORO6, ADAMTS6, ADAMTS2, DEFB4A, BGN, NIPAL4, KRT16, MPP3, HECW1, SHISAL1, RAD54B, LOXL2, PSMD14, HEPHL1, TONSL, ARHGAP11A, ANO1, MMP1, PBK, PTTG1, LAMB1, AFF2, LGALS1, CSE1L, FREM2, GSDMA, COL13A1, RPL39L, CDCA8, GPC3, E2F7, CDKN3, SPRR2F, PLA2G7, CDH2, USB1, SOX12, CDKN2A, FBXO5, KIF3C, GPR161, THY1, PTGS2, ARTN, KCNS3, MRGBP, EID3, MFAP2, HTRA3, TENM3, MYO10, BAMBI, ROR2, SPINDOC, THBS2, SEMA3C, CALU, PLK1, MMP11, KIF18B, MYO5A, MMP13, TFPI2, ECT2, MMP14, ASPM, PMEPA1, ADD2, PLOD2, CCDC86, RAC3, ACTN1, PIWIL2, WFDC12, PTPRD, SPRR2G, PRNP, H2BC18, YWHAG, CYP24A1, SERPINH1, GSTO1, ITGA3, ANKRD62, WNT10A, HTR7, DEPDC7, VRK1, GALNT18, P3H4, CLSPN, LRRC8E, CXCL9, TPX2, AQP9, BMAL2, H2BC13, FBLIM1, CXCL11, SNX10, RSAD2, SLC2A1, S100A12, SYT1, CD276, OLR1, CENPI, NCF2, SRXN1, COA6, NEIL3, RUMY1, CIP2A, G0S2, DNA2, RBP1, LCE3E, MT1E, BRIP1, SAPCD2, ARSI, TEAD4, MRPL47, FGD6, RAB32, IL1B, TP63, UGDH, TUBB, AIM2, LMNB2, ATP13A5, PNLIPRP3, E2F1, BCHE, NME1, ADAM8, CDCA3, IL1RAP, MAGEA10, ANLN, KPNA2, TUBB2B, GBP5, SLC38A5, DNMT3B, ATP1B3, PLA2G4D, AKR1B1, EXT1, LY6K, NPM3, TICRR, RTKN, FST, TMEM97, POP1, PPP2R2C, H3C4, KIF18A, BCL2A1, DSCC1, SGO2, MTBP, LPCAT1, ZYG11A, NCAPH, SQLE, S100A7, CALML5, FERMT1, RAB31, H3C15, EGFL6, H2AC13, FCGR2A, CCT6A, COLGALT1, GDA, RPE65, FAM89A, COL12A1, BUB1B, RNASEH2A, DRAP1, IL24, ABCA12, FANCE, HROB, IGF2BP1, CHST2, ATAD2, TXNRD1, EME1, FADS1, FSTL4, DGKI, CCNA2, MCM2, PLEKHG4B, SLC7A5, PFKFB4, PUS7, NDRG1, CECR2, IFIT3, VSNL1, FSCN1, AKR1B10, MAGEA6, DIAPH3, SLC3A2, CNTN1, RSRC1, CHML, PCNA, TREM1, SKP2, PHLDB2, AREG, FABP5, MB21D2, ORC1, NEK2, ABL2, TOP2A, CNGB1, MYO1B, SMC2, SCN2A, SH2D5, FADS2, NRG1, FBXO2, ISG15, RAD51, STMN1, SLC15A1, ADAMTS12
Column: mmc4.xlsx-upregulated_mRNA_in_107_LSCC-Table_S5_mRNA_upregulated_in_RNA-seq_data_of_107_LSCC_and_paired_ANM_tissues_p_0_05_and_fold_change_2
Caption: upregulated genes in LSCC tissue microarray and RNA sequencing (RNA-seq) data10 (Tables S4 and **S5**)  Table S5. Upregulated mRNA in 107 LSCC tissues RNA-seq

Genes (878): WDR62, NRCAM, RIMS2, CDK6, CERCAM, GINS1, MAPK12, GDA, H1-1, PLA2G4D, HK2, C12orf75, DDX60, MTHFD1L, GLA, HJURP, AKR1C3, COL4A1, HOXD11, PLEK2, OASL, CREG2, MRGBP, FRAS1, EXT1, CAV1, CENPE, CCN4, NKD2, CENPF, KNSTRN, COL13A1, KIAA1549L, SLC11A1, MET, SPINDOC, PKP1, ZWILCH, PGLYRP4, LAMB1, TGFBI, KIF20A, POLQ, TLR2, BOLA2, ARSI, DLX5, B4GALNT3, BNC1, RACGAP1, BLM, COL5A1, GOLGA7B, H3C14, EID3, RPL39L, CSE1L, GALNT18, CKAP2, H2AC18, KLK5, P4HA2, TOP1MT, TBX18, CYP27C1, NEMP1, MFAP2, NETO2, GBP5, CBX2, HCAR3, COL5A2, CCDC86, ALG3, H2AZ1, CACNA1B, PLA2G3, MELK, NPM3, SLC44A1, UBE2T, CDH13, USB1, MAGEA6, FSTL4, S100A2, TDRD1, FJX1, PANX1, SLC4A3, RAG1, TONSL, ITGA11, NUF2, SPRR2E, DDIAS, BCL2A1, TICRR, PFDN2, RANBP1, FBXO2, NUDCD1, PLA2G4F, DRAP1, CDC25A, ITGB6, INHBA, RAB3B, IGFBP3, CTHRC1, BOLA2B, ADAMTS7, ACOT7, MYO1B, SUGCT, CTSL, PHLDB2, PLOD2, CLDN1, CCNE1, PKM, FBN2, MCM4, AMIGO2, CKS2, TMSB10, RGS20, DKC1, SPRR2F, MTCL1, PAX6, FBXO45, CST1, SMC2, E2F7, RBP1, TMC7, GNLY, FEZ1, HSPA6, H2BC11, ULBP2, MT2A, RADX, SLC39A14, CDCA4, SKA3, RGPD2, AURKA, PLOD3, SPOCD1, ADAMTS20, PNLIPRP3, CCNB2, LRRC8E, PUS7, DSG1, STC2, DSCC1, ADAMTS14, MB21D2, CCT5, POTEE, H2AC11, ITGA6, MGME1, AKR1B1, ANKRD13B, PLA2G4E, H2BC5, HAS3, H3C13, DHCR7, COL1A1, KLK9, IL1B, LCE3D, MAGEA4, CXCL11, CD177, MSR1, FCGR3A, VSNL1, PSAT1, RIPK2, COL10A1, ABL2, DKK1, UBE2C, COCH, IFI27, COLGALT1, PLEKHG4B, PLK1, SOCS1, CHEK1, TNFRSF12A, ECE2, PRR9, SERPINB4, POGLUT2, PRAME, IL1A, THBS2, CKAP2L, CKS1B, ASPM, NRIP3, ULBP1, ESCO2, SH2D5, TNFAIP3, CDK2, SESN3, PSMD2, CSMD2, CXCL9, ALOX12B, EME1, TMEM132A, ATP13A3, WDHD1, FST, FGF11, GDPD2, CDC6, COL6A1, H4C11, SGIP1, CLSPN, COXFA4L2, IGSF1, TNC, BNIP3, RASGEF1A, OAS3, RECQL4, TENM3, TNFAIP6, TNFRSF6B, CAV2, HOMER3, GBP1, PPP4R4, ADM, G0S2, MFHAS1, H3C12, KIF3C, ADAM8, CSPG4, H2AX, ADGRL3, KIF18A, DNMT3B, BRCA1, LAMP3, E2F1, MMP7, SLC2A1, PTGFRN, SMTN, CDA, CLEC5A, LYPD5, POSTN, PDPN, CDR2L, TUBA1C, OSM, LY6K, ETV4, CLCN2, MCM3, TUBB, HOXB7, FADS1, STAT1, GJA1, CECR2, RAB38, SERPINB7, EPHB2, APOE, SLC7A8, CDH2, PLK4, CLMB, RNASEH2A, AKR1C2, ISG15, SCN2A, ABCA12, RCN3, S100A12, TTK, FPR2, TEAD4, ZNF469, GOLIM4, COL4A2, SMC4, LDHA, CD109, CASP14, BRCA2, CORO6, MMP1, ACVR1C, MAGEA3, NME1, FCGR2A, APOBEC3B, MCM2, COL27A1, SHCBP1, ANKRD62, CYP26A1, NRG1, NDRG1, PLAU, GPNMB, FSCN1, BRIP1, TPX2, HMGB3, TNFRSF18, LCE3E, GSDME, XXYLT1, NUSAP1, CDCA5, SLC39A4, MCM7, CENPI, SOX4, SAPCD2, LAMC2, RSRC1, CHML, CARD10, LRRC15, SYT12, MMP13, SPRY4, IGF2BP3, CDHR1, CPXM1, PTHLH, ENPEP, PCNA, AKR1C1, DIAPH3, YWHAG, SEMA3C, TXNRD1, WFDC12, WNT10A, ANLN, DNA2, CLEC7A, MTBP, LOXL2, PSORS1C1, SERPINH1, AFF2, NDRG4, ZNF367, LAMA1, COA6, OLR1, P3H4, AFAP1L2, CDH3, JAG2, SULF1, OAS2, MAP7D2, ATP13A5, TAP1, SCNN1D, CCNB1, EXO1, CEP55, CYP19A1, TIGAR, SLCO1B3, FADD, SGO2, GPR161, FADS2, RRM2, CXCL6, MAP3K21, BTG3, CGAS, COL16A1, LUM, HMGA2, TYMP, SDR9C7, IL1RAP, LPCAT1, APBA2, HASPIN, PPP2R2C, MYO5A, YEATS2, ROR2, MMP3, DEFB103B, VCAN, CNTN1, IFI30, CDH8, KIF14, SNAI2, CHTF18, FSTL3, RAD54B, SHISAL1, PIMREG, SEZ6L2, KRT6C, KIF18B, STRIP2, TACC3, RAD51, COL12A1, P4HA3, ZYG11A, TOP2A, RPE65, SLC38A5, ASPRV1, PTPRD, H2AC13, PTGS2, DSC1, ATP1B3, CENPA, CHI3L1, AJAP1, HSPA2, NCAPG2, FERMT1, NIPAL4, CDCA2, FKBP10, LAMB3, CENPN, CD276, GJC1, SFRP4, SERPINE1, GPR153, COL22A1, CHST2, ENAH, ADAMTS6, HEPHL1, GMNN, RTKN, RAD51AP1, DGKI, CCL20, CNTNAP2, APOC1, KCNMB2, HAS2, TTYH3, KIF26B, GGH, MEST, LRP8, MMP14, LARGE2, H2AC25, EIF5A2, SPRR2D, B4GALNT4, ORC1, TMEM97, HOXA9, SLC44A5, CDKN2A, MAGEA10, APOL1, KRT6A, CDK4, KPNA2, ACP5, NPNT, RUMY1, MSN, HSPD1, DCBLD1, SPHK1, FANCB, CDCA3, MRPL47, COL8A1, IRX4, KLK14, PXDN, FEN1, SLC7A11, MICAL2, SLC6A15, ADA, KIFC1, AUNIP, CENPW, COL24A1, CTSV, TDO2, PMEPA1, DNAH17, IFI44, HS6ST2, CDK1, H2AC7, LYPD6, CENPH, MMP11, EGFL6, PFKFB4, C6orf141, PPFIA1, CDH11, FANCE, PLAUR, CDKN3, RAD54L, SOX12, KIF4A, ACTN1, COL11A1, ARHGAP11A, FPR3, TFPI2, DYNC1I1, CALU, H2BC18, TMTC3, BIRC5, DLGAP5, SKP2, POP1, SLC7A5, PTTG1, ALPK2, NMB, IL36RN, ACP7, NCF2, IGF2BP2, TIMELESS, SLC16A1, TRPV3, BMAL2, CXCL8, DSC3, IFIT3, EPSTI1, RAC3, P3H2, BGN, HHLA1, IFIT1, CDT1, FN1, H3C4, AURKB, ADISSP, NOP56, MEX3A, PLEKHG4, DBF4, TDRD5, SLC39A6, SLC6A11, PTK7, UGDH, PI3, CD80, S100A7, AMTN, CCNF, NEIL3, IFI6, NEK2, PCLAF, NELL2, S100A7A, HORMAD1, LAMA3, ATAD2, IGSF9, PPIF, COPZ2, IL12RB2, TCHH, SLC47A2, USP18, FAP, GRIN2D, SCN8A, PCDH19, MSANTD3, MSC, MAD2L1, VAV2, BUB1, BST2, MMP9, SLC3A2, KLHDC7B, CORO1C, ADD2, DSG2, RAB32, PI15, ECT2, NCAPH, CDC25B, TRIB3, IQGAP3, AGRN, KRT10, PDLIM7, COL4A6, SPRR2G, LTBP1, RGS4, FABP4, PCYT1A, BID, MPP3, SPP1, KIF23, DEFB4B, KRT16, TEAD2, TUBB2B, FGFBP2, POU6F2, CENPO, CDC45, KRTDAP, MCM10, TM4SF19, ENO2, SPARC, IL24, ACTL6A, COL7A1, CNGB1, CXCL5, KREMEN2, LGALS7B, FAM89A, DEPDC1, SACK1B, KIF2C, TP63, NOCT, FCGR3B, HMMR, THSD1, MYO3B, GSDMA, OLFM2, KYNU, IGF2BP1, CHODL, PRC1, BAMBI, WNT7B, ZNF639, DTL, SLCO1A2, MT1E, ABCC1, STX1A, TFRC, SQLE, OCIAD2, CCNA2, MAGED4, SLC6A8, COL6A3, PSMD14, H2BC26, FABP5, SRXN1, TUBB3, SLC9A2, NCAPG, SPRR1B, MCM8, COL3A1, GTSE1, CDSN, PRNP, PLOD1, MKI67, CDH24, CALB1, EFNB1, ODC1, TENM2, CYP24A1, CDCA8, GPC3, DCUN1D5, DHRS2, GSTO1, GPR15LG, MMP10, WFDC5, HTR7, CHGB, COL17A1, SHISA2, WDR53, UBE2S, H2BC13, ADAMTS2, FBLIM1, HECW1, ADAMTS12, PFN2, AREG, PRODH, RMI2, UCHL1, KNL1, H2AC21, IL36G, STIP1, FAT1, CIP2A, NTRK2, HOXD10, KRT17, POTEF, TRIP13, CELSR3, SYT1, CPA4, SEC61G, TYMS, FNDC1, LMNB2, KRT14, KCNS3, TK1, FANCA, COL5A3, LGALS1, C18orf54, SMS, IFIT2, FBXO5, SNRPB, PPP1R14C, AKR1B10, DEPDC1B, ADAM23, STON2, KRT75, EVA1A, AIM2, CCDC150, FANCI, TROAP, COL4A5, SDK2, PLXNA1, GPRIN1, PGF, WDR72, CYP4F11, PBK, ITGA5, VRK1, CD274, KRT1, PTH2R, ACAN, KRT6B, HROB, THY1, ALOXE3, FZD6, CCT6A, CXCL1, HPRT1, BMP2, ADAMDEC1, SNX10, ARTN, SCN9A, HIF1A, STARD4, ANO1, PIWIL2, ADAM12, GJB6, MMP19, TRPA1, CALML5, SGK1, GINS4, LOX, CYP26B1, PPP1R14B, COL1A2, H3C15, B4GALNT1, MAGED4B, PPFIA4, KIF11, KLK6, LGR5, SPC25, ITGAV, FGD6, ITGA3, PLCXD2, PLA2G7, PCDH17, KIF20B, PIGX, LRP12, IGSF3, NTS, PCSK9, RAB31, GINS2, GPR176, NDC80, RFC4, DEPDC7, RSAD2, MYO10, SLC35G1, BUB1B, AQP9, ERVMER34-1, PKMYT1, TREM1, MCM6, HAP1, SPINK6, CXCL14, ASPN, KIF15, ASF1B, LRFN4, ZWINT, BCHE, FREM2, FOXM1, PGBD5, SPRR2B, CDC20, SPAG5, STMN1, HTRA3, LAPTM4B, GREM1, POTEI, MYBL2, CXCL10, SLC15A1, PROCR
Column: mmc4.xlsx-upregulated_mRNA_in_107_LSCC-Unnamed_1
Caption: upregulated genes in LSCC tissue microarray and RNA sequencing (RNA-seq) data10 (Tables S4 and **S5**)  Table S5. Upregulated mRNA in 107 LSCC tissues RNA-seq

Genes (70): COL27A1, CD276, CLCN2, FGD6, BIRC5, GRIN2D, CERCAM, MKI67, TNFRSF12A, CDT1, SERPINH1, CCNF, RIPK2, DHCR7, SYT12, CDCA5, COL22A1, OAS3, COL4A6, UBE2T, MAPK12, LAMC2, MTHFD1L, MCM8, MYO10, RMI2, PPFIA4, CSMD2, MCM7, ACP5, CDC25A, CBX2, SNRPB, FSCN1, SOX4, STX1A, SPOCD1, BID, CDCA8, PDLIM7, TROAP, PRODH, COL5A3, B4GALNT1, ADAMTS14, MFAP2, IGF2BP1, OLR1, FAM89A, COL7A1, PTK7, PSORS1C1, SLC6A8, CENPF, COL6A3, OSM, ERVMER34-1, KIF26B, TIMELESS, CHEK1, ADISSP, RANBP1, HJURP, CENPO, ADAMTS2, TMEM132A, PLXNA1, ITGA3, SKA3, EFNB1
Column: mmc5.xlsx-intersection-Unnamed_1
Caption: (RNA-seq) data10 (Tables S4 and S5), and 70 intersected genes were obtained (Figure 3A; **Table S6**)  Table S6. Intersectionanalysis

Genes (920): CSMD2, POTED, TRIP13, IL1A, CCL3L3, PML, SERPINE1, AURKB, ADISSP, RCOR2, WARS1, GGH, CCT5, KIF23, CSF2, SLC8A2, XAF1, ZNF74, MTHFD1L, PFKFB4, MAP3K13, C18orf54, DNAJC19, BOLA3, TREM1, CTHRC1, PSMB2, ZP3, ST6GALNAC2, TNFSF4, IQGAP3, H3C15, SUN3, BOLA2B, ODF2, DPY19L1, HOXC9, CXCL9, PAFAH1B3, RECQL4, IGF2BP2, RNASEH2A, AIG1, C1orf74, WHRN, THBS2, FOXM1, DUSP10, CHEK1, HOXC11, FADS1, ENO2, P3H2, GTSE1, MAZ, IFIT1, FN1, CREG2, PXDN, MRPL47, RIPK2, BBS5, CNIH4, GEN1, SNX10, FANCA, CCNF, FAM89A, IRX4, PLAU, H2BC9, NFE2L3, CKS2, HOXC6, LRFN4, FBXO5, AKR1E2, MYOD1, HMSD, WNT3A, IFIT2, STX1A, HOMER3, OAS3, CDH3, RUMY4, SPOCD1, TAC3, MCM5, DLX6, TSPO2, EPSTI1, DLX1, ITGA3, OSBPL6, KREMEN1, CAMK2B, JPH1, CCDC77, DHRS2, INA, ZNF469, CENPF, ALDOC, TREM2, CHCHD6, FRRS1, NRG1, GAL, H3C10, TFRC, TBC1D31, SH3BP1, CPNE1, USB1, PSTPIP2, C5orf34, KLC2, ATP13A3, CDC25A, KIF11, IL40, DTL, SLC10A4, MAGEA4, WNT2, DROSHA, SLC35G1, KRTAP3-1, MMP11, NEDD1, DLG1, SMC4, TMPO, GALNT18, UBE2T, CD276, CCN4, PARPBP, SLC6A12, BUB1B, TRA2B, KHDC1, DHFR, POLE2, OIP5, TCF15, CT55, MGME1, BST2, NMD3, H3C7, NLRP7, SNRPB, ORC6, TAGLN2, GABRQ, SLX1A, TMEM158, AMIGO2, COL5A1, FAAP24, CALHM6, TMEM114, GRIN2D, BCL2A1, MT1F, ECE2, ENAH, ADAMTS14, CKAP2L, SLC19A1, FAM241B, MYO18B, PCYT1A, CLCN2, PTK7, CLDN1, DCBLD2, FJX1, P4HA1, ZNF367, ARHGAP11B, BRCA2, DVL3, RACGAP1, LAYN, CLDN14, HSPB3, DPH6, CT45A1, DLX5, KIF2C, RUVBL1, ADAM8, COL5A3, SAC3D1, SEC14L4, ACP5, SSX4B, SOST, SLC35D4, CXADR, BPNT2, PRSS21, LMO7, CDCA8, AGAP3, SYT12, NDE1, MMP14, MAGOHB, AUNIP, CIB2, PTPN14, RFC3, CKAP2, NPW, ANP32E, AHCY, TP63, UBE2C, TFAP4, INPP5F, TPX2, CKAP5, IL1B, MET, CLPB, DNA2, TK1, MAD1L1, KIF16B, CXCL5, BCL7A, RNF213, CEP72, GINS4, SENP2, TMTC3, EHHADH, CSAG3, PRIM1, KIF4A, AP1S1, IL32, FBXO27, BUB1, HELLS, SEMA4F, PRMT8, RSRC1, HPS3, BAIAP2L2, FAT1, BRIX1, MMP12, DNAH17, CDCA2, COL22A1, IFIT3, COL7A1, CDC45, NETO2, CFAP251, PCNA, MLF1, CEP250, SKP2, COL27A1, ACTA1, CENPL, PCLAF, PNPLA3, AMPD3, LAIR2, CLTCL1, ITGB6, INHBA, RMI2, LRRC15, BFSP1, H2BC11, MAPK12, RIN1, RRM2, PGAM5, ECT2, CCDC74B, RAD1, CDCA3, RTKN, SMC2, GSTO1, LAMB3, CAMK2N2, SPC24, CCR8, WNT4, NOX4, MMS22L, MCM7, LRRC61, XRCC2, TNFRSF12A, PRR11, SLC26A6, GTSF1, TEDC2, HROB, CYP27B1, ARMC10, LIN9, HTATIP2, KIF24, CENPO, OSMR, AGRN, MSRB1, FOXP3, PODXL2, GPRIN1, KNL1, OBSCN, ESYT3, ZNF280A, IL4I1, PIMREG, RASL11B, C19orf81, XCL1, C21orf58, NCAPH2, DSCC1, APOC2, FOXK2, MAD2L1, EIF4EBP1, ATAD2, PLEK2, WDHD1, NDC80, H2BW1, NCAPG, FIRRM, P3H4, ISG15, CKM, IRF6, CCDC51, EIF2B5, DCTPP1, SLC16A3, BANF1, SLC39A4, PSRC1, CENPE, TM4SF19, MAP7D2, CSAG1, COL5A2, TNNI3, PPP1R1C, MYO10, FERMT1, GINS1, AP2M1, DSPP, WDR53, SPANXA1, CENPI, PTTG2, YDJC, PAQR4, MOCOS, IGSF3, C2CD3, PKMYT1, KIF26B, B4GALNT4, IL31RA, XXYLT1, TPM1, ARSI, ITGA11, RFC5, POTEM, SHCBP1, OTULIN, ASPM, ALPK2, TRPM2, NONO, TMEM38B, NEK2, TOP3B, SLC2A6, PRR19, CAMK1G, APMAP, COL4A2, MMP1, HSPE1, RBFOX2, ZGRF1, KNTC1, MMP9, PSMC3IP, LHX2, ADGRB2, LSM4, RUMY1, CENPM, IGFBP1, ADAM12, TUBB, C1QL1, H2AC17, H2BC18, B3GNT4, CFAP53, PIF1, CBX2, SAMD4A, PLEKHG4, CDC20, HACD1, RPL39L, UBE2S, CA9, ADAMTS12, COA6, MICAL3, LIPT2, ERCC6L, SAPCD2, DLX2, PAIP1, MUCL1, CXCL10, RAD51, PLEKHG4B, ITGB4, CACYBP, AMZ1, DBF4, SLC7A5, CDT1, BMP1, ERFE, PPME1, ACTL6A, GPNMB, STAR, FAM86B2, PCCB, EME1, FAM111B, HMMR, BIRC5, ADAMTS2, H2BC13, HTR7, TMEM191B, IL24, HTRA3, DNMT3B, LMNB2, SGO1, EFNB1, KRTAP5-7, KIF15, SALL4, BAG2, SLC52A1, TEX11, RIC1, PLOD1, LYPD1, IQCJ-SCHIP1, POLQ, WNT7B, RAD54L, B3GNT5, H4C9, MMP3, NEB, ADAMTS6, H3C8, H2AC4, FHAD1, SLC6A8, SOX11, RFC2, CENPW, KNSTRN, DNAH2, NXPH4, GBP1, SLC2A1, H2BC26, COL1A1, HSD17B1, DHCR7, VMA21, CLSPN, LAMA3, BATF2, TRPA1, CDC25C, TIPIN, EXD1, UFSP1, ANLN, MFAP2, BOP1, DDX11, HAUS8, DCAF10, CAGE1, NANOS1, PMEPA1, BMAL2, MAGEA2B, TBC1D32, HSD17B6, GPR19, XPO1, PRKAR1B, KIF22, FAM110A, KLHL7, SERPINH1, CD109, FANCE, RBP1, MTFR2, GPR158, ENO1, CXCL8, PNPT1, OCIAD2, EN1, LIMK1, RAD51AP1, HASPIN, RAN, MSANTD3, LSG1, KREMEN2, RBL1, H2AC7, HRG, LARP6, PLK1, FKBP4, POU4F1, HOXA10, ORC1, HDHD5, GPX7, FANCC, P4HA3, YEATS2, TRIB3, BCL2L12, DEPDC5, RNF43, SLN, EXOSC4, NREP, LARGE2, TOPBP1, SPC25, GBP5, NRARP, POLR2H, ASPHD1, MLLT11, CBX3, BRIP1, OSM, RNF168, PGAM1, H4C15, MX2, TIMELESS, COXFA4L2, DCBLD1, ZFP64, FLVCR1, MCM10, MTCL1, SCHIP1, FEN1, ALG3, MAP4K2, CAV2, MIS18A, TTK, HSPB1, SOX4, BID, CHEK2, GNB1L, FOXRED2, TEAD4, MKI67, IGFL2, CLMB, CDKN3, CPNE7, PTHLH, PPFIA4, JADE2, GAREM2, HOXD13, PRC1, PRDM13, ERVMER34-1, RPL22L1, LRP12, OAS2, COL3A1, DEPDC1, SKA1, WNT3, POLD2, LAMC2, NAV2, CHRNA6, KIF20A, PLD1, CDH13, KIF14, MROH1, RIBC2, CCNA2, IL11, LAPTM4B, EXOSC2, ZNF707, EXO1, RBMY1B, DSG2, YEATS4, CHRNA5, WDR76, ARHGAP8, IL1RAP, IFI30, RNF144A, MRPS17, H2AC21, KIAA1549L, RTN4R, NEMP1, HSPD1, PLPP4, C1QTNF6, DNAJC9, SLC5A6, LOC389831, HPRT1, H2AC16, FRAS1, MCM2, GABPB1, CKS1B, MYBL2, NCAPG2, TMEM97, CALB1, CENPN, SELENOI, CERCAM, BRMS1, C12orf75, TXNRD3, LOXL2, RGS20, CAVIN4, KIF18B, UQCC6, AURKA, PRR5-ARHGAP8, PRODH, HMGB3, SEZ6L2, NUP62CL, BMP8A, PSORS1C1, LDHB, CNNM2, USP18, TICRR, CCL11, MICALL1, H2BC3, H4C5, TRAIP, WDR90, SLC29A2, DIAPH3, H2AC19, PLXNA1, KRT14, MRPL36, PFN2, KCNS3, E2F7, POSTN, MSANTD3-TMEFF1, SPP1, ORC5, CERS6, DEPDC1B, IFNG, PIGS, EPOP, NUF2, GAPDH, MSH6, H2AC25, SPINDOC, PTDSS1, H2AX, TTBK1, PLOD2, F11R, S1PR5, MAP6D1, H2AC8, MACROH2A2, TPI1, ITPKA, RSAD2, NFS1, ULBP1, APBA2, BORA, SULF1, KRT17, MND1, MYNN, IFI27, APOL4, MAGEA12, PSMD2, XPR1, B4GALNT1, LEPR, SUGCT, DLL3, FANCG, ACOT7, TNFRSF9, MSX2, WDR72, TMEM132A, ASF1B, ZWINT, TMC7, IBSP, PTTG1, GJB7, MIF, SCN8A, DYNC1I1, CHTF18, CDCA4, GINS2, PPIF, COL4A6, CCNB1, TMEM254, FGD6, OLR1, GMPS, HJURP, CMPK2, USP31, NRIP3, IFI6, IL12RB2, GMNN, SP9, CELSR1, CNIH3, NETO1, GAD1, KIF3C, MTBP, RNASEH1, RNFT2, IDO1, DYNLT2B, STAT1, STIL, CYP2D6, STRIP2, PUS7, CHAF1A, DNAH14, PDXP, PFDN4, STC2, COL10A1, TMEM171, KIF18A, TAF1A, LCLAT1, CXCL11, DDIAS, MELK, ARHGAP11A, FANCI, PPEF1, RANBP1, RTP4, BTBD16, TPH2, CEACAM20, NUP155, SKA3, WDR4, CLEC7A, PRELID3A, RPA3, PAK1, SYNGR3, XRCC3, UCK2, POTEE, FAM131A, TNFRSF18, TMEM267, TRIM59, RAD54B, CDK18, ATP2C1, SLC68A1, CIBAR1, NUSAP1, CBX8, ATAD5, CENPA, PLAC1, TONSL, PLB1, ATP2A1, CDCA7L, SHOX2, WDR62, CDK1, PCSK9, CENPH, KPNA2, RAG1, SLC3A2, SPAG5, FZD6, MED27, E2F1, FSCN1, BNIP3, SLC52A3, DSN1, TDO2, IGFBP3, ZNRF3, TFPI2, MAGEA6, ZWILCH, NMB, MTFP1, TROAP, EXOC7, NDC1, NCAPD2, PRAME, FAP, ABCB9, TRIM46, FKBP10, CDCA5, DOC2A, CCNB2, MCM6, MRPL58, CEP55, APLN, ZIC5, TMEM41A, PAFAH1B2, PDLIM7, FXR1, ESCO2, EDARADD, C1orf226, UHRF1, OR4N4, ARHGEF39, MCM4, GKN1, IGF2BP1, SLC7A11, STPG1, HK2, POU6F2, APOC1, CENPU, MCM8, PLK4, SSH1, KIF20B, COL6A3, BRCA1, PSMG3, RFC4
Column: mmc3.xlsx-upregulated_mRNA_in_6_LSCC-Unnamed_1
Caption: target genes and upregulated genes in LSCC tissue microarray and RNA sequencing (RNA-seq) data10 (**Tables S4**)  Table S4. Upregulated mRNA in LSCC tissuesmicroarray

Paper: PMC8416975
